Paper: PMC12461359
Gene lists read by software from the paper's tables and supplementary files (Rummagene). Names were converted to human gene symbols, whatever the organism studied; row order is not kept.

Column: ao5c03776_si_005.xlsx-Table_S4-PerCA
Genes (98): ALKAL1 ALPL ANKRD12 APC2 ATP5F1B BASP1 BST2 C6orf15 CADM1 CANX CAPN7 CD4 CDH3 CDH4 CEACAM5 CGREF1 CHMP5 CNGB1 COPG2 CSF1 DPM3 DSG1 ENO3 FABP5 FAR1 FN3K FOLR2 GNA11 GOLGA6L2 GPM6B H1-2 H1-4 HLA-DRB1 HMGB2 HYCC1 ICAM2 ICOSLG IDH1 IFRD2 IL18BP JAG1 KIF20B KRT8 LAMP1 LFNG LNX2 LOX LSP1 LSR LTBP1 LY6D MDK MUC15 MUC20 NCSTN NIM1K NNT NOL4L OSBPL8 PDZK1IP1 PHLDB1 PIK3IP1 PMPCB PRDX1 PROM2 PRR4 PRSS23 PTGFRN PVR RAB35 RAB8A RPL29 RPLP2 S100P SDCBP2 SEC61B SH3BGRL SH3BGRL3 SH3GL3 SIRPB1 SLC38A10 SLC44A2 SNRNP200 SPARCL1 SPINT2 STC1 SULF2 TEKT4 TGOLN2 TMC4 TMEM131 TMSB10 TOMM22 TSPAN9 VPS37B ZNF891 ZRSR2 ZYX

Column: ao5c03776_si_006.xlsx-5_Milk_proteome_datasets-Current_Study_All_methods
Genes (711): A1BG A2M ABCC3 ABCG2 ACE ACSL3 ACSL4 ACTA1 ACTB ACTBL2 ACTG1 ACTG2 ACTN1 ACTN4 ADAM10 ADAM15 ADCY3 ADGRG1 ADGRG6 ADRB1 AFM AGRN AGT AHCTF1 AHSG AIFM1 AKAP8L ALB ALDOA ALKAL1 ALPL AMBP AMY1A ANG ANGPTL4 ANKRD12 ANKRD45 ANPEP ANXA1 ANXA2 ANXA3 ANXA5 ANXA6 APC2 APCS APLP2 APOA1 APOA2 APOA4 APOB APOC1 APOC2 APOD APOE APOH APP ARF3 ARF4 ARHGDIA ARHGDIB ARMC9 ATOH1 ATOSA ATP13A4 ATP5F1A ATP5F1B ATP6AP1 ATRN AVPR1B AZGP1 AZU1 B2M B3GNT7 B4GALT1 B4GALT5 BASP1 BMP1 BROX BST2 BTD BTN1A1 C15orf40 C16orf89 C1QTNF1 C1RL C1S C3 C4A C4B C4BPA C4BPB C6 C6orf15 C7 C9 C9orf153 CA6 CADM1 CALM2 CALML5 CALR CALU CANT1 CANX CAP1 CAPN7 CAPZA2 CASP14 CASZ1 CAT CCL28 CCT2 CD14 CD36 CD4 CD47 CD55 CD59 CD63 CD74 CD81 CD82 CD9 CDC25C CDC42 CDC42BPB CDH1 CDH3 CDH4 CDK10 CEACAM5 CEL CELA3A CEP131 CEP170B CFB CFHR1 CFHR2 CFI CFL1 CGB3 CGREF1 CHI3L1 CHI3L2 CHMP1B CHMP2A CHMP5 CHP1 CHRDL2 CIB1 CIDEA CLDN7 CLEC11A CLEC3B CLIC1 CLSTN1 CLU CNDP2 CNGB1 CNP COL4A2 COL9A2 COPG2 COPZ1 CORO1A CP CPS1 CPZ CRABP1 CRABP2 CRIM1 CRP CSF1 CSN1S1 CSN2 CSN3 CST3 CSTB CTBS CTSB CTSC CTSD CTSG CTSH CTSS CUTA CXCL13 CXCL2 CYBRD1 DAG1 DBI DCD DDR1 DDX24 DEFA1 DEFB1 DHRS1 DNAJC3 DPM3 DPP4 DPP7 DSC1 DSC2 DSG1 DSP DUSP1 EEF1A1 EEF1A2 EEF2 EFEMP1 EFNA1 EGF EGFL6 EIF5AL1 ELANE ENO1 ENO3 EPHA7 EPPK1 ERAP1 EZR F2 FABP3 FABP5 FAM13A FAM20A FAM20C FAM3B FAM3C FAR1 FASN FASTKD2 FAT2 FCGBP FCN2 FETUB FGA FGB FGFBP1 FGG FKTN FLG2 FLNA FN1 FN3K FOLR1 FOLR2 FSTL1 FTH1 FTL FUCA1 GAA GALNT2 GANAB GAPDH GBA1 GC GDI2 GGH GGT1 GGT5 GLIPR2 GLRX GM2A GNA11 GNAI1 GNAQ GNB1 GNB2 GNB3 GNG12 GNL2 GNPTG GOLGA6L2 GOLGA8B GOLM1 GPM6B GPNMB GPRC5B GPRC5C GPX3 GREM2 GRN GSN GSTP1 H1-2 H1-3 H1-4 H1-5 H2AC20 H2BC18 H2BC21 H3-3A H3C1 H4C1 HAPLN3 HBA1 HEBP1 HELZ HLA-B HLA-C HLA-DPA1 HLA-DPB1 HLA-DQA1 HLA-DQB1 HLA-DRA HLA-DRB1 HLA-DRB4 HLA-DRB5 HMGB2 HMGN2 HNRNPA2B1 HP HPX HRG HSP90AA1 HSP90AB1 HSP90B1 HSPA1L HSPA5 HSPA6 HSPA8 HYCC1 HYOU1 ICAM1 ICAM2 ICOSLG IDH1 IFRD2 IGFBP2 IGLL1 IGLL5 IL18BP IQGAP1 IST1 ITGB4 ITGBL1 ITIH1 ITIH2 ITIH4 ITPKC JAG1 JCHAIN JUP KIAA0319L KIF20B KIR3DL2 KLK6 KNG1 KPLCE KPRP KRAS KRT1 KRT10 KRT14 KRT16 KRT17 KRT2 KRT5 KRT6A KRT6B KRT77 KRT78 KRT8 KRT84 KRT9 L3MBTL1 L3MBTL2 LALBA LAMP1 LAMP2 LBP LCN2 LCP1 LDHA LDHB LDHC LDLR LFNG LGALS3BP LGMN LNX2 LOC102723407 LOC102724197 LOX LOXL4 LPL LPO LRG1 LRRCC1 LSP1 LSR LSS LTBP1 LTF LY6D LY6E LY96 LYN LYPD3 LYZ MAL2 MAN1A1 MANBA MARCHF5 MARCKS MARCKSL1 MATN3 MCFD2 MCOLN3 MDK MEST MFAP2 MFGE8 MGAT1 MGP MIA MID1 MIF MINPP1 MMP9 MPO MRC1 MRPS28 MSN MUC1 MUC15 MUC20 MUC4 MUC5AC MUC5B MUCL1 MYADM MYH9 MYL6 NAGLU NAMPT NCSTN NEFH NEU1 NHERF1 NIFK NIM1K NME1 NNT NOL4L NPC2 NPDC1 NPNT NPY2R NRP1 NSDHL NUCB1 NUCB2 NUMA1 NUP205 OAS3 OLFM4 ORM1 ORM2 OS9 OSBPL8 P4HB PAM PARK7 PCSK6 PDCD6IP PDE8A PDGFC PDIA3 PDIA6 PDZK1IP1 PEBP1 PEG10 PFN1 PGD PGK1 PGLYRP2 PGM1 PHIP PHKB PHLDB1 PIGR PIK3IP1 PIP PKM PLA2G3 PLCG2 PLCH1 PLG PLIN2 PLIN3 PLOD1 PLOD3 PLTP PMPCB PODXL POLK PPIA PPIB PPIC PPT1 PRCP PRDX1 PRDX2 PRDX4 PRDX5 PRDX6 PREX2 PRKDC PRODH2 PROM1 PROM2 PRR4 PRSS23 PRSS8 PRTN3 PSAP PSG4 PTGFRN PTOV1 PTPRF PVR QPCT QSOX1 RAB10 RAB11A RAB11FIP4 RAB18 RAB1A RAB35 RAB5B RAB7A RAB8A RAC1 RAC2 RALA RALB RAP1B RARRES1 RDX RFX2 RHOA RHOC RHOXF2B RIF1 RNASE1 RNASE4 RNASET2 RNF150 RNF213 ROBO1 RPL29 RPLP2 RPS25 RPS27A RPS5 RXFP1 S100A1 S100A11 S100A12 S100A16 S100A7 S100A8 S100A9 S100P SAA1 SAR1A SAR1B SARM1 SBSN SCGB1D2 SCGB3A1 SCPEP1 SDC1 SDC2 SDC4 SDCBP SDCBP2 SDF4 SEC61B SELENBP1 SELENOF SELENOP SEMA4G SERPINA1 SERPINA10 SERPINA11 SERPINA3 SERPINA4 SERPINA5 SERPINA6 SERPINA7 SERPINC1 SERPIND1 SERPINF1 SERPINF2 SERPING1 SERPINI1 SFRP1 SFXN3 SH2D3C SH3BGRL SH3BGRL3 SH3GL3 SHBG SIGLEC16 SIL1 SIRPB1 SLC34A2 SLC38A10 SLC3A2 SLC44A2 SLC6A14 SLC9C1 SLPI SMARCAL1 SMPDL3B SNAP23 SNAPC4 SNRNP200 SNX18 SNX29 SOD1 SOD3 SOSTDC1 SPARCL1 SPG7 SPINT1 SPINT2 SPP1 SPRR2D SS18L2 ST14 STAT1 STC1 STOM STOML3 STX3 STXBP2 SULF2 SYNE3 TALDO1 TANC2 TC2N TCN1 TCTN3 TEKT4 TF TFAP2E TFDP3 TFF3 TGFB2 TGFBI TGFBR3 TGOLN2 THAP5 THBS1 TIMP1 TINAGL1 TKT TLR2 TM9SF2 TMC4 TMC5 TMEM131 TMEM263 TMSB10 TMSB4X TMT1A TNC TNFRSF11B TNFSF10 TNFSF13 TOMM22 TPI1 TPM3 TPP1 TREH TRIP12 TSKU TSPAN6 TSPAN9 TTR TUBB TUT4 TXN UBA52 UGGT1 UGP2 VAT1 VIM VPS37B VTN VWA1 WFDC2 XDH XYLT1 YES1 YIPF3 YWHAB YWHAE YWHAG YWHAQ YWHAZ ZG16B ZNF408 ZNF423 ZNF891 ZRSR2 ZYX

Column: ao5c03776_si_006.xlsx-5_Milk_proteome_datasets-Herwijnen_et_al_2016_Mol_Cell_Proteomics_2016_15_11_3412_3423
Genes (2086): A1BG A2M AACS AAMDC AARS1 ABCA12 ABCA5 ABCB6 ABCE1 ABCG2 ABHD14B ABHD17C ABHD5 ABI1 ACACB ACAT2 ACE ACE2 ACLY ACO1 ACOT1 ACOT11 ACP1 ACP2 ACP5 ACSL1 ACSL3 ACSL4 ACSL6 ACSS2 ACTB ACTBL2 ACTC1 ACTN1 ACTN2 ACTN4 ACTR1B ACTR2 ACTR3 ACTR5 ACY1 ACYP2 ADAM10 ADAM15 ADAMTS1 ADAMTSL3 ADCY3 ADD1 ADGRF1 ADGRG1 ADGRG6 ADH5 ADK ADPRS ADSL AEBP1 AFDN AGPAT1 AGPS AGR2 AGRN AHCY AHCYL1 AHNAK AHNAK2 AIDA AIF1L AK1 AKAP17A AKAP9 AKR1A1 AKR1B1 AKR1C1 AKR1C3 AKR1E2 AKR7A2 ALAD ALB ALDH1A1 ALDH1A3 ALDH1L1 ALDH1L2 ALDH3A1 ALDH7A1 ALDH9A1 ALDOA ALDOC ALKAL1 ALOX12B ALPL AMY1A ANGPT4 ANGPTL3 ANGPTL4 ANKHD1 ANKIB1 ANKRD13A ANKRD26 ANPEP ANXA1 ANXA11 ANXA2 ANXA3 ANXA4 ANXA5 ANXA6 ANXA7 AP1B1 AP1G1 AP1M2 AP1S1 AP2A2 AP2S1 AP3B1 APCS APEH APMAP APOA1 APOA2 APOA4 APOB APOBR APOC3 APOD APOE APOH APOL1 APOM APPL1 APPL2 APRT ARCN1 ARF3 ARF4 ARF5 ARF6 ARFGEF2 ARFIP1 ARG1 ARHGAP1 ARHGAP12 ARHGAP17 ARHGAP18 ARHGDIA ARHGDIB ARHGEF1 ARHGEF17 ARL1 ARL15 ARL3 ARL4A ARL6IP5 ARL8A ARL8B ARPC1A ARPC1B ARPC2 ARPC3 ARPC4 ARPC5 ARPC5L ARRB1 ARRDC1 ASAH1 ASAP2 ASL ASPA ASRGL1 ASXL1 ATG2A ATIC ATP13A4 ATP1A1 ATP1B3 ATP2A1 ATP2A2 ATP2B2 ATP2C1 ATP5F1A ATP5F1B ATP5F1D ATP5PO ATP6AP1 ATP6V0A1 ATP6V0C ATP6V0D1 ATP6V1A ATP6V1B2 ATP6V1E1 ATP6V1G1 ATP7A ATP8B1 ATP9A ATPAF2 ATRN AZGP1 B2M B3GAT3 B3GNT9 B4GALT1 B4GALT4 BAG5 BAG6 BAIAP2 BAIAP2L1 BASP1 BCAP31 BCR BDH2 BECN1 BEGAIN BID BIN1 BIN3 BKGD BLMH BLVRB BMP1 BPI BPIFA1 BPIFB1 BPIFB4 BPNT1 BRD3 BROX BSG BSPRY BST2 BTG3 BTN1A1 BTN2A1 BTN2A2 BTN3A1 BTN3A2 BTN3A3 C11orf52 C1QTNF1 C1orf116 C20orf204 C3 C4A C4B C4BPA C6orf15 CA2 CA6 CAB39 CAB39L CACNA2D1 CACNG6 CALB2 CALCOCO1 CALM1 CALML3 CALML5 CALR CAMP CAND1 CANT1 CANX CAP1 CAPG CAPN1 CAPN7 CAPNS1 CAPZA1 CAPZA2 CAPZB CARD14 CARD16 CARHSP1 CARMIL1 CASK CASP14 CASP3 CAT CBR1 CBR3 CC2D1A CC2D1B CCDC166 CCDC191 CCDC87 CCL28 CCN1 CCNY CCNYL1 CCT2 CCT3 CCT4 CCT5 CCT6A CCT7 CCT8 CD14 CD151 CD276 CD2AP CD33 CD36 CD44 CD47 CD53 CD55 CD59 CD5L CD63 CD81 CD82 CD9 CDC42 CDC42BPB CDC42BPG CDC50B CDC5L CDCP1 CDH1 CDH2 CDK5RAP3 CDSN CDV3 CEACAM1 CEACAM5 CEL CENPE CES3 CES4A CFAP53 CFL1 CFL2 CGAS CHADL CHI3L1 CHID1 CHMP1A CHMP1B CHMP2A CHMP2B CHMP3 CHMP4A CHMP4B CHMP4C CHMP5 CHMP6 CHP1 CHPF CHPF2 CHPT1 CHRDL2 CHSY1 CIB1 CIDEA CISD2 CKAP2 CKAP4 CKB CLCA1 CLCA4 CLCC1 CLCF1 CLDN1 CLDN12 CLDN3 CLDN7 CLDN8 CLEC12B CLIC1 CLIC4 CLIC5 CLIC6 CLTA CLTC CLU CMBL CMPK1 CMTM6 CNDP2 CNN2 CNOT12 CNP CNPY2 CNTFR COASY COBL COBLL1 COCH COG2 COL1A1 COL1A2 COL4A2 COMMD10 COMMD2 COMMD9 COMT COPA COPB2 COPE COPS3 COPS4 COPS8 COPZ1 CORO1A CORO1B CORO1C CP CPA4 CPB2 CPD CPNE1 CPNE2 CPNE3 CPPED1 CPTP CPZ CRABP1 CRABP2 CRB3 CRIP2 CRISPLD1 CRK CRNN CRYAB CRYL1 CRYZ CSE1L CSF2RA CSN1S1 CSN2 CSN3 CSNK1A1 CSNK2A2 CSRP1 CST3 CST6 CSTA CSTB CSTF3 CTH CTNNA1 CTNNB1 CTNND1 CTSD CTSG CTSS CTTN CUTA CXCL17 CYB5A CYB5B CYB5R2 CYBRD1 CYFIP1 CYRIA CYRIB CYSTM1 CZIB DAB2 DAD1 DARS1 DBI DBNL DCD DCTD DCTN1 DCTN3 DCXR DDAH1 DDAH2 DDB1 DDOST DDRGK1 DDT DDX1 DDX3X DEFA1 DENND2D DENND3 DENR DESI1 DGCR2 DHCR7 DHFR DHRS1 DHRS7 DHX9 DIP2A DIP2B DIP2C DLG1 DLG4 DMBT1 DNAAF1 DNAH12 DNAH8 DNAJA1 DNAJA2 DNAJA4 DNAJB1 DNAJB2 DNAJB6 DNAJC3 DNAJC5 DNM3 DNPH1 DOCK1 DOCK5 DOCK8 DOCK9 DPEP1 DPM3 DPP3 DPYSL2 DPYSL3 DPYSL4 DRC11L DRG1 DSC1 DSC3 DSG1 DSP DST DSTN DTNB DUSP23 DUSP3 DYNC1H1 DYNC1I2 DYNLRB2 EBP ECE1 ECH1 ECHDC1 ECPAS EDF1 EEF1A1 EEF1D EEF1G EEF2 EFHD1 EFHD2 EFR3A EGF EHD1 EHD3 EHD4 EHHADH EIF2B2 EIF2S1 EIF3A EIF3C EIF3E EIF3F EIF3G EIF3I EIF3L EIF4A1 EIF4G2 EIF4H EIF5A EIF6 ELANE ELAPOR1 ELK3 ELL2 ELMOD2 ELOC EML2 EML6 ENAH ENG ENO1 ENO3 ENOPH1 ENPP4 ENTPD3 EPB41L1 EPCAM EPHA2 EPHA6 EPHA7 EPHB4 EPHX1 EPHX2 EPHX4 EPPK1 EPRS1 EPS8L1 EPS8L2 ERBB2 ERC2 ERGIC1 ERLIN2 ERO1A ERP29 ERP44 ESD ESYT1 ESYT2 EVA1B EVPL EXOC4 EXOC5 EZR F11R F2 F3 FABP2 FABP3 FABP4 FABP5 FABP7 FABP9 FAH FAHD2A FAM107B FAM181A FANCI FARP1 FARP2 FARSA FAS FASN FAT2 FBLN5 FBP1 FBXL8 FBXW7 FCER1G FCGBP FCN3 FDCSP FDFT1 FDPS FERMT2 FGA FGB FGFBP1 FGFR1 FGFR4 FGG FH FHIT FIS1 FKBP1A FKBP2 FKBP4 FLG FLG2 FLNA FLNB FLOT1 FLOT2 FMNL1 FMNL2 FN1 FNBP1L FNTA FOLH1 FOLR1 FRK FRMD8 FSCN1 FTH1 FTL FUCA1 FUT6 G6PD GABARAPL2 GALE GALK1 GALK2 GALM GANAB GAPDH GAPDHS GAR1 GART GBA1 GBE1 GBP2 GC GCA GCHFR GCLC GCLM GCN1 GCNT3 GDI1 GDI2 GET3 GFI1 GFOD1 GFPT1 GFUS GGACT GGCT GGH GGT1 GGT5 GHDC GIPC1 GJB1 GK3 GLB1 GLB1L GLG1 GLIPR2 GLO1 GLOD4 GLRX GLRX3 GLUL GMDS GMFB GMPPA GMPPB GNA11 GNA13 GNA14 GNA15 GNAI1 GNAI2 GNAI3 GNAQ GNAS GNB1 GNB2 GNB4 GNG12 GNG5 GNPDA1 GNPNAT1 GNPTG GOLGA3 GOLGA6C GOLGA7 GOLGB1 GOLIM4 GOLM2 GOLPH3L GOT1 GPAT4 GPD1 GPD1L GPI GPM6B GPNMB GPRC5B GPRC5C GPS2 GPT GPX1 GPX3 GPX4 GPX7 GRAP2 GRB2 GREM2 GRHPR GSDMA GSN GSS GSTK1 GSTM2 GSTM3 GSTO1 GSTP1 GSTT2 GSTZ1 GUK1 GUSB GYG1 H1-2 H1-5 H2AC12 H2BC12 H3-5 H4C1 HAGH HAPLN1 HAPLN3 HARS1 HARS2 HAS1 HBA1 HBB HDAC4 HDLBP HEBP1 HEBP2 HELZ HEPH HERC3 HERC4 HES4 HFE HHIPL2 HIBADH HIBCH HINT1 HINT3 HLA-A HLA-B HLA-C HLA-DMB HLA-DRA HLA-DRB1 HLA-DRB3 HLA-DRB4 HLA-DRB5 HLA-G HLF HNMT HNRNPA1 HNRNPA2B1 HNRNPH3 HNRNPK HOMER2 HP HPCAL1 HPR HPRT1 HRG HRNR HSD11B2 HSD17B12 HSD17B4 HSP90AA1 HSP90AB1 HSP90B1 HSPA1A HSPA1L HSPA4 HSPA5 HSPA8 HSPA9 HSPB1 HSPBP1 HSPD1 HSPE1 HSPG2 HSPH1 HTATIP2 HTN1 HUNK HUS1B HVCN1 HYCC1 HYOU1 IARS1 ICAM1 ICE2 IDH1 IDH2 IDI1 IFITM1 IFT172 IFT27 IGF2R IGFBP2 IGFBP3 IGLL1 IGLL5 IGSF3 IGSF8 IL1RAPL1 IL36G IL6ST ILK IMMP2L IMPA1 IMPA2 IMPDH2 INSR IPO4 IPO5 IQGAP1 IQGAP2 IRAG2 IRGQ ISG20 ISOC1 IST1 ITCH ITGA1 ITGA2 ITGA3 ITGA6 ITGAM ITGAV ITGAX ITGB1 ITGB1BP1 ITGB2 ITGB4 ITIH2 ITM2B ITPRIPL2 IVL JCHAIN JMJD1C JMJD7 JOSD2 JUP KARS1 KATNIP KCNK6 KCNN4 KCTD14 KCTD3 KDM8 KEAP1 KIAA0319L KIDINS220 KIF13B KIF5B KIT KLK1 KNG1 KPLCE KPNA4 KPNB1 KPRP KRAS KRT1 KRT10 KRT12 KRT13 KRT14 KRT15 KRT16 KRT17 KRT18 KRT19 KRT2 KRT23 KRT25 KRT27 KRT3 KRT31 KRT32 KRT33B KRT34 KRT36 KRT37 KRT4 KRT5 KRT6A KRT6B KRT7 KRT71 KRT72 KRT76 KRT77 KRT78 KRT79 KRT8 KRT80 KRT84 KRT85 KRT86 KRT9 KSR2 KTN1 KYAT3 LACRT LALBA LAMA4 LAMA5 LAMB1 LAMB2 LAMC1 LAMC2 LAMP1 LAMP2 LAMTOR1 LANCL1 LAP3 LAPTM4A LARGE2 LASP1 LBP LCN1 LCN2 LCP1 LDHA LDHB LEFTY2 LFNG LGALS3 LGALS3BP LGALS7 LGALS8 LGALS9 LGALS9B LGALSL LGMN LHFPL2 LHPP LIMA1 LIN7C LIPG LIPH LITAF LLGL2 LMAN1 LMLN LMNA LNPEP LOXL1 LPCAT3 LPL LPO LRATD2 LRBA LRP2 LRPAP1 LRRC1 LRRC17 LRRC26 LRRC47 LRRC57 LRRTM2 LSM3 LSR LSS LTA4H LTBP1 LTBP3 LTBP4 LTF LUZP1 LY6D LY96 LYN LYPLA1 LYPLA2 LYPLAL1 LYZ LZIC MACO1 MAGI1 MAL2 MAN1A2 MAN2A1 MAN2B1 MAN2B2 MANBA MAP2K1 MAPK1 MAPK13 MARCKS MARCKSL1 MARK2 MAT2A MAT2B MATN2 MATN3 MCAM MCMBP MDH1 MDK MDN1 MDP1 ME1 MED17 MED30 MELTF METRN METRNL METTL26 MFGE8 MFSD1 MFSD6 MGAT1 MGP MGRN1 MGST1 MGST2 MICALL1 MICALL2 MID1 MIEN1 MIF MINDY1 MINK1 MIS18BP1 MLEC MMP11 MMP9 MOB1B MOGS MOV10 MOXD1 MPHOSPH9 MPO MPP1 MPRIP MPST MPZL1 MPZL2 MRAS MRC1 MROH1 MRPS22 MRTFB MSH2 MSN MSRA MT-CO2 MTAP MTHFD1 MTM1 MTMR1 MTOR MTPN MUC1 MUC15 MUC16 MUC20 MUC4 MUC5AC MUC5B MVB12A MVD MVK MVP MYADM MYCBP MYDGF MYH9 MYL12A MYL6 MYLK4 MYO1C MYO1D MYO1E MYO5C MYO6 MYOF MYOM1 NAAA NACA NAGK NAGLU NAMPT NANS NAPA NAPG NAPRT NARS1 NAXD NAXE NBEAL2 NCCRP1 NCKAP1 NCSTN NDRG1 NDRG2 NDUFV2 NEBL NECAP2 NECTIN2 NECTIN4 NEDD4L NEFL NENF NEU1 NF2 NFIB NHERF1 NHERF2 NHLRC2 NHSL2 NHSL3 NIBAN1 NIBAN2 NID1 NIT1 NIT2 NKIRAS2 NLRC4 NLRP6 NME1 NME2 NME3 NOMO3 NOSTRIN NPC1 NPEPL1 NPEPPS NPM1 NPNT NPTN NQO2 NR2C2AP NRAS NRDC NSDHL NSF NSFL1C NTN4 NUBP1 NUCB1 NUCB2 NUDT16 NUDT5 NUP210L NUTF2 OCLN OFD1 OGFRL1 OLA1 OLAH OLFM4 OPLAH OR2T27 ORAI1 OS9 OSTF1 OTC OTUB1 OXNAD1 OXSR1 OXTR P3H1 P4HB PA2G4 PABPC1 PACSIN2 PACSIN3 PADI2 PAFAH1B1 PAFAH1B2 PAFAH1B3 PAK4 PALS1 PARD3B PARG PARK7 PARP4 PARVA PATJ PBDC1 PCBD1 PCBP1 PCBP2 PCCA PCDHB7 PCMT1 PCOLCE2 PCSK6 PCYOX1 PCYT2 PDCD10 PDCD4 PDCD6 PDCD6IP PDE12 PDF PDGFA PDGFD PDHB PDIA3 PDIA4 PDIA6 PDLIM5 PDXK PDZD2 PDZK1IP1 PEA15 PEBP1 PEF1 PEPD PEX1 PFAS PFDN2 PFDN5 PFKL PFKM PFN1 PGAM1 PGD PGK1 PGLS PGM1 PGM2 PGM3 PGP PGRMC1 PHB1 PHB2 PHGDH PHYHD1 PI4KA PICALM PIGR PIGT PIN4 PIP PIP4K2C PIR PITHD1 PITPNA PITPNB PIWIL2 PKM PKP1 PKP2 PKP3 PKP4 PLA2G3 PLCB3 PLCD1 PLCG2 PLD1 PLD5 PLEC PLEKHB2 PLG PLIN2 PLIN3 PLOD1 PLOD3 PLP2 PLPBP PLPP2 PLS1 PLSCR1 PLSCR4 PLTP PLXNA1 PLXNA4 PLXNB1 PLXNB2 PMM2 PMVK PNP PNPO PODN PODXL POF1B POLD1 POLR2H PON1 POR POTEE PPA1 PPA2 PPCS PPIA PPIB PPIC PPIL1 PPL PPM1A PPM1F PPP1CA PPP1CB PPP1CC PPP1R12C PPP1R7 PPP2CB PPP2R1A PPP2R2A PPP3CA PPP4R4 PPP5C PRADC1 PRAF2 PRDX1 PRDX2 PRDX3 PRDX4 PRDX5 PRDX6 PREP PRKAA1 PRKAB1 PRKACA PRKAG1 PRKAR1A PRKAR2A PRKAR2B PRKCI PRKCSH PRKCZ PRNP PROM1 PROM2 PROS1 PRPF18 PRPS2 PRPSAP1 PRRC1 PRSS1 PRSS3 PRSS8 PSAT1 PSCA PSEN1 PSMA1 PSMA2 PSMA3 PSMA4 PSMA5 PSMA6 PSMA7 PSMB1 PSMB10 PSMB2 PSMB3 PSMB4 PSMB5 PSMB6 PSMB7 PSMB8 PSMB9 PSMC5 PSMD1 PSMD10 PSMD13 PSMD14 PSMD2 PSMD5 PSME1 PSME2 PSPC1 PTER PTGFRN PTGR1 PTGR2 PTHLH PTMA PTP4A1 PTP4A2 PTPA PTPN11 PTPN23 PTPRA PTPRC PTPRD PTPRF PTPRJ PTS PUS7 PXDN PYCARD PYCR3 PYGB QDPR QPRT QSOX1 RAB10 RAB11A RAB11B RAB11FIP5 RAB13 RAB14 RAB15 RAB17 RAB18 RAB1A RAB1B RAB21 RAB22A RAB24 RAB25 RAB27A RAB27B RAB29 RAB2A RAB31 RAB35 RAB3A RAB3D RAB4A RAB4B RAB5A RAB5B RAB5C RAB6A RAB6B RAB7A RAB7B RAB8A RAB8B RAB9A RABGGTA RABGGTB RABIF RAC1 RAC2 RAC3 RACK1 RAD23A RAD23B RADIL RAI14 RALA RALB RALGAPA2 RAN RAP1A RAP1B RAP2A RAP2B RAP2C RAPGEF2 RARS1 RASAL1 RASSF2 RASSF6 RBBP9 RBM3 RBP1 RDH11 RDH14 RDX REEP5 REEP6 RELCH RESF1 RETN RFC1 RHBDF1 RHEB RHOA RHOB RHOBTB3 RHOC RHOD RHOG RHOT2 RNASE4 RNF128 RNH1 RNPEP ROR1 ROR2 RP2 RPE RPL11 RPL12 RPL13 RPL14 RPL15 RPL18 RPL19 RPL22 RPL23 RPL23A RPL24 RPL27 RPL27A RPL28 RPL29 RPL30 RPL31 RPL35 RPL4 RPL6 RPL7 RPL7A RPL8 RPL9 RPLP0 RPLP1 RPLP2 RPN1 RPN2 RPS10 RPS11 RPS12 RPS13 RPS14 RPS15 RPS15A RPS16 RPS17 RPS18 RPS19 RPS2 RPS20 RPS25 RPS28 RPS3 RPS3A RPS4X RPS4Y1 RPS5 RPS6 RPS6KA3 RPS7 RPS9 RPSA RRAS RRAS2 RRBP1 RSPH10B2 RSU1 RTN3 RTN4 RUVBL1 S100A1 S100A10 S100A11 S100A13 S100A14 S100A16 S100A4 S100A6 S100A7 S100A8 S100A9 S100P S1PR2 SAA1 SACK1F SACM1L SAMD9L SAR1A SAR1B SBDS SBF1 SBSN SCAMP1 SCAMP2 SCAMP3 SCARB1 SCARB2 SCFD1 SCGB1D2 SCGB2A2 SCN9A SCP2 SCPEP1 SCRIB SDC2 SDC4 SDCBP SDCBP2 SDF4 SDSL SEC11A SEC13 SEC22B SEC23B SEC24C SEC24D SEC61A1 SEC61B SELENBP1 SELENOF SELENOP SEMA3F SEMG1 SENP8 SEPTIN11 SERINC1 SERINC3 SERINC5 SERPINA1 SERPINA3 SERPINA5 SERPINB1 SERPINB12 SERPINB13 SERPINB3 SERPINB6 SERPINC1 SERPINE2 SFN SFPQ SH2D4A SH3BGRL SH3BGRL3 SH3BP4 SH3GL1 SH3GL3 SHANK1 SHANK2 SHMT1 SHPK SHROOM3 SHTN1 SIL1 SIRPA SIRPB1 SIRT2 SKIC3 SKIC8 SKP1 SLC11A2 SLC12A2 SLC12A7 SLC13A2 SLC15A2 SLC16A1 SLC17A5 SLC1A1 SLC1A2 SLC1A3 SLC1A4 SLC1A5 SLC25A3 SLC25A5 SLC26A9 SLC28A3 SLC29A1 SLC2A1 SLC2A9 SLC34A2 SLC35B2 SLC39A6 SLC39A8 SLC3A2 SLC41A1 SLC44A1 SLC44A2 SLC46A1 SLC46A3 SLC52A2 SLC5A1 SLC5A5 SLC5A6 SLC6A14 SLC7A1 SLC7A2 SLC9A1 SLCO4C1 SLK SLMAP SLPI SMIM1 SMOC1 SMPDL3B SMR3B SNAP23 SNAP29 SNAPIN SND1 SNF8 SNTB1 SNX1 SNX12 SNX18 SNX3 SNX33 SNX9 SOD1 SOD2 SORBS2 SOSTDC1 SPART SPAST SPATA1 SPCS3 SPINT1 SPINT2 SPIRE2 SPMAP2L SPNS1 SPNS2 SPP1 SPPL2A SPR SPRR1A SPRR1B SPRR2E SPRR3 SPTAN1 SPTBN1 SPTBN2 SQSTM1 SRGAP1 SRI SRM SRPX SSH3 SSR1 SSR3 SSR4 ST13 ST14 ST6GALNAC3 STAM STAM2 STAMBP STAMBPL1 STARD10 STARD7 STAT3 STAT5B STAU1 STC1 STEAP3 STEAP4 STIP1 STK24 STK25 STK26 STK3 STMN1 STOM STOML3 STRAP STT3A STUB1 STX12 STX19 STX3 STX4 STX6 STX7 STXBP1 STXBP2 STXBP3 SULF2 SULT1A1 SULT1C2 SUMF2 SUMO2 SUPT6H SURF4 SVIP SVOPL SWAP70 SYCP1 SYK SYNE1 SYNGR2 SYPL1 SYTL1 TACSTD2 TAGLN TAGLN2 TALDO1 TAOK1 TAOK3 TARS1 TAX1BP1 TBC1D10A TBC1D10B TBC1D24 TBC1D8B TBCA TC2N TCIRG1 TCN2 TCP1 TECR TERB1 TF TFG TFRC TGFB2 TGFB3 TGFBR2 TGFBR3 TGM1 TGM3 TGOLN2 THBS1 THEM6 THTPA TIMP1 TIMP3 TIMP4 TJP1 TJP2 TJP3 TKFC TKT TLL2 TLN1 TLN2 TLR2 TM4SF1 TM7SF2 TM9SF1 TM9SF2 TM9SF4 TMBIM1 TMC4 TMC5 TMCC1 TMED10 TMED2 TMED3 TMED5 TMED9 TMEM109 TMEM120A TMEM167A TMEM171 TMEM192 TMEM200C TMEM263 TMEM33 TMEM63A TMEM92 TMOD2 TMOD3 TMPRSS2 TMSB10 TMSB4X TMT1A TNC TNFRSF11B TNFSF10 TNFSF13 TOLLIP TOM1 TOM1L1 TOM1L2 TOR1A TOR1B TOR2A TP53I3 TPBG TPD52 TPD52L1 TPD52L2 TPI1 TPM1 TPM3 TPM4 TPRN TPT1 TRAP1 TRAPPC3 TRAPPC4 TRAPPC5 TRIM25 TRIM33 TRIM47 TRIOBP TRMT11 TSG101 TSKU TSN TSNAX TSPAN14 TSPAN15 TSPAN3 TSPAN4 TSPAN6 TSPAN9 TSTD1 TTC13 TTC39B TTC39C TTC7A TTC7B TTF1 TTLL12 TTR TTYH3 TUBA1C TUBB TUBB4B TUBB6 TUBB8 TWF1 TWF2 TXN TXNDC17 TXNDC5 TXNL1 TXNRD1 TYK2 TYMP UAP1L1 UBA1 UBA5 UBA7 UBC UBE2D3 UBE2G2 UBE2K UBE2L3 UBE2L6 UBE2M UBE2N UBE2V1 UBE2V2 UBL3 UBR4 UBTD1 UBXN1 UBXN6 UCHL3 UCHL5 UEVLD UFC1 UGGT1 UGP2 UNC13C URB2 UROD USO1 USP14 USP17L3 USP24 USP46 USP5 USP9X UTP20 UXS1 VAMP3 VAMP8 VANGL1 VAPA VAPB VARS1 VASP VAT1 VCAN VCL VCP VDAC1 VEGFB VIM VPS13C VPS25 VPS26A VPS26B VPS28 VPS29 VPS35 VPS36 VPS37B VPS37C VPS4A VPS4B VPS51 VTA1 VTCN1 VTN VWA1 VWA2 VWA5A WARS1 WASF1 WASF2 WASHC4 WBP2 WDR1 WDR20 WDR37 WDR41 WDR48 WDR72 WDR91 WIPF2 XDH XPNPEP1 XPNPEP3 XPOT XYLB YARS1 YBX1 YBX3 YES1 YIPF3 YKT6 YWHAB YWHAE YWHAG YWHAH YWHAQ YWHAZ ZBED4 ZBTB11 ZC3H11A ZC3HAV1 ZC4H2 ZDHHC20 ZDHHC5 ZDHHC9 ZG16B ZNF608 ZNRF2 ZSCAN25 ZSWIM9

Column: ao5c03776_si_006.xlsx-5_Milk_proteome_datasets-Zhu_et_al_2018_DOI_10_1021_acs_jproteome_8b00550
Genes (1501): A1BG A2M A2ML1 AARS1 AASDHPPT ABCA1 ABCG2 ABHD14B ABHD5 ABI1 ABRAXAS2 ACAA1 ACACB ACAT2 ACE ACE2 ACLY ACO1 ACOT2 ACP1 ACRV1 ACSL3 ACSL4 ACSS2 ACTBL2 ACTC1 ACTN1 ACTN4 ACTR1A ACTR3 ACY1 ADAM10 ADAM15 ADAM9 ADAMDEC1 ADAMTS1 ADAMTSL3 ADCY3 ADGRG1 ADGRG6 ADH5 ADK AEBP1 AFM AFP AGA AGL AGPAT1 AGR2 AGRN AGT AHCY AHNAK AHSA1 AHSG AIF1L AIMP1 AIMP2 AK1 AKR1A1 AKR1C1 AKR1C3 AKR7A2 ALAD ALB ALDH1A1 ALDH1A3 ALDH1L1 ALDH7A1 ALDH9A1 ALDOA ALDOC ALPK2 AMBP AMY1A ANG ANGPT4 ANGPTL4 ANPEP ANXA1 ANXA2 ANXA3 ANXA4 ANXA5 ANXA6 ANXA7 AP1B1 AP1M2 AP3B1 APCS APEH APLP2 APMAP APOA1 APOA2 APOA4 APOB APOD APOE APOH APOM APP APRT ARCN1 ARF3 ARF4 ARF5 ARG1 ARHGAP18 ARHGDIA ARL15 ARL3 ARL4A ARL6IP5 ARPC1B ARPC2 ARPC3 ARPC4 ARPC5 ARRB1 ARRDC1 ARSA ASAH1 ASAH2 ASL ASNS ASPA ASPRV1 ASRGL1 ATF6 ATP12A ATP13A4 ATP2B2 ATP5F1A ATP5F1B ATP5PO ATP6AP1 ATRN AZGP1 B2M B3GALT5 B3GAT3 B3GNT3 B3GNT7 B3GNT9 B4GALT1 B4GALT4 B4GAT1 BAG6 BAIAP2 BASP1 BAX BCL2L14 BID BKGD BLVRB BMP1 BPNT1 BPNT2 BROX BSG BTD BTF3 BTN1A1 BZW2 C11orf52 C16orf89 C1GALT1C1 C1QC C1QTNF1 C1QTNF5 C1R C1RL C1S C1orf56 C2 C3 C4A C4B C4BPA C4BPB C5 C6 C6orf15 C7 C8A C8B C8G C9 CA11 CA2 CA6 CAB39 CACNA2D1 CAD CALB2 CALD1 CALM1 CALML3 CALML5 CALR CALU CAND1 CANT1 CANX CAP1 CAPG CAPN1 CAPNS1 CAPRIN1 CAPZA1 CARHSP1 CASP14 CASP6 CASP7 CAST CAT CBR1 CBS CCDC191 CCIN CCL28 CCN1 CCT2 CCT3 CCT4 CCT5 CCT6A CCT7 CCT8 CD14 CD151 CD33 CD36 CD44 CD47 CD55 CD59 CD5L CD63 CD81 CD9 CDC37 CDC42 CDH1 CDK5RAP2 CEACAM1 CEL CES3 CES4A CFB CFD CFH CFHR1 CFHR2 CFHR3 CFI CFL1 CGREF1 CHADL CHI3L1 CHI3L2 CHID1 CHMP1A CHMP2A CHMP2B CHMP3 CHMP4B CHMP5 CHRDL2 CHSY1 CIAO1 CIB1 CIDEA CILP CKAP4 CKMT1A CLCA4 CLDN3 CLDN4 CLDN7 CLDN8 CLEC3B CLIC1 CLIC4 CLIC6 CLSTN1 CLTA CLU CMBL CMPK1 CMTM6 CNBP CNDP2 CNP CNPY2 CNTN3 COBL COL14A1 COL28A1 COL4A1 COL4A2 COL5A2 COL6A1 COMMD2 COMP COMT COPA COPE COPG1 COPS5 COPS8 COPZ1 CORIN CORO1B CP CPQ CPS1 CPSF1 CPVL CPZ CRABP1 CRABP2 CREG1 CRIM1 CRIP2 CRISPLD1 CRNN CRP CRYL1 CRYZ CS CSF1 CSF2RA CSN1S1 CSN2 CSN3 CSNK1A1 CSRP1 CST3 CST6 CSTA CSTB CTBS CTH CTNNA1 CTSB CTSC CTSD CTSH CTSL CTSS CTSV CTSZ CTTN CUTA CX3CL1 CXCL17 CYB5A CYBRD1 CYCS CYFIP1 CYRIA CYRIB DAG1 DARS1 DCD DCTN1 DCTN2 DCXR DDAH1 DDAH2 DDI2 DDOST DDR1 DDTL DDX17 DDX3X DENND3 DERA DGAT2L6 DHRS1 DHRS11 DLD DLG1 DLST DMKN DNAAF1 DNAH5 DNAH6 DNAH9 DNAJA1 DNAJA2 DNAJB2 DNAJB9 DNASE2 DNER DNM2 DNPH1 DPP7 DPYSL2 DPYSL3 DRG1 DRG2 DRP2 DSC1 DSC2 DSG1 DSG4 DSP DSTN DUSP23 DUSP3 DUT DYNC1H1 ECH1 ECM1 ECPAS EEF1B2 EEF1D EEF1E1 EEF1G EEF2 EFEMP1 EFEMP2 EFHD1 EFNA1 EFR3A EGF EHD1 EHD4 EIF1AY EIF2B1 EIF2B2 EIF2S1 EIF3A EIF3B EIF3CL EIF3E EIF3F EIF3G EIF3I EIF4A1 EIF4A2 EIF4EBP2 EIF4G1 EIF4H EIF5 EIF5A ELAPOR1 ELAVL1 ELOC ENO1 ENSA ENTPD3 ENTPD6 EPB41L4B EPCAM EPHA7 EPPK1 EPRS1 ERAP1 ERC2 ERCC6L2 ERP29 ERP44 ESD ESYT1 ETF1 ETFA EVA1B EVPL EZR F11R F2 FABP3 FABP5 FABP7 FAH FAM107B FAM120A FAM3B FAM3C FARSB FASN FAT2 FBLN1 FBLN5 FBP1 FBP2 FCGBP FCGRT FCN2 FCN3 FDPS FETUB FGA FGB FGFBP1 FGG FKBP2 FKBP3 FKBP4 FLG FLG2 FLII FLNA FLNB FN1 FNBP1L FNDC1 FNTA FOLH1 FOLR1 FREM3 FSCB FSCN1 FSTL1 FTH1 FTL FUBP1 FUCA1 FUT2 FUT3 FUT6 G3BP1 GAA GALE GALK1 GALNT2 GALT GANAB GAPDH GART GBA1 GBE1 GC GCA GCLC GCN1 GDI2 GFPT1 GFUS GGACT GGCT GGH GGT1 GGT6 GIPC1 GLA GLB1 GLG1 GLIPR2 GLO1 GLOD4 GLUL GM2A GMDS GMFB GMPPA GMPPB GMPR2 GNA11 GNA13 GNAI2 GNAI3 GNAQ GNAS GNB1 GNB2 GNB3 GNB4 GNPTG GNS GOLM1 GOLM2 GOLT1B GOT1 GOT2 GPC1 GPC4 GPD1 GPD1L GPHN GPI GPM6B GPRC5B GPRC5C GPT GPX3 GPX4 GPX7 GRB2 GREB1 GREM2 GRHPR GRID2IP GRN GSN GSPT1 GSS GSTA1 GSTCD GSTK1 GSTM3 GSTO1 GSTP1 GSTT1 GUSB GYG1 H2AC11 H2AC4 H2AZ1 H2BC11 H2BC18 H4C1 HADH HADHB HAPLN3 HBA1 HBB HDAC6 HDGF HDLBP HEBP1 HEBP2 HERC4 HEXA HEXB HGFAC HGS HIBCH HINT1 HINT3 HLA-A HLA-B HLA-C HLA-DPB1 HLA-DRA HLA-DRB1 HLA-DRB5 HMOX1 HNMT HNRNPA0 HNRNPA1 HNRNPA2B1 HNRNPAB HNRNPC HNRNPD HNRNPK HNRNPL HNRNPM HNRNPR HNRNPU HP HPCAL1 HPN HPR HPX HRG HRNR HSD17B4 HSP90AA1 HSP90AB1 HSP90B1 HSPA1B HSPA4 HSPA4L HSPA5 HSPA9 HSPB1 HSPD1 HSPE1 HSPG2 HSPH1 HUNK HUWE1 HYOU1 IARS1 ICAM1 ICOSLG IDE IDH1 IDH2 IDI1 IFNW1 IGF2R IGFALS IGFBP2 IGFBP3 IGFBP7 IGLL1 IGLL5 IGSF8 IL18BP IL19 IL1RN IL36G IL6ST IMPA2 IMPDH2 INTS4 IPO5 IQGAP1 IQGAP2 IRF7 ISG20 ISLR IST1 ITCH ITGA6 ITGB4 ITIH1 ITIH2 ITIH3 ITPRIP IVL JCHAIN JUP KARS1 KCTD14 KIAA0319L KIF5B KLK10 KLK5 KLK6 KLK8 KNG1 KPNB1 KRAS KTN1 KYAT3 LALBA LAMA1 LAMA3 LAMA4 LAMA5 LAMB1 LAMB2 LAMB3 LAMC1 LAMC2 LAMP1 LANCL1 LANCL2 LAP3 LARS1 LASP1 LCN2 LCP1 LDAH LDHA LDHB LDLR LEFTY2 LFNG LGALS1 LGALS3 LGALS3BP LGALS7 LGALS9 LGMN LHFPL2 LIPG LMAN1 LMNA LMNB1 LMNB2 LOC102723407 LPA LPL LPO LRATD2 LRG1 LRP2 LRRC15 LRRC26 LRRC57 LRRFIP1 LSR LSS LTA4H LTBP1 LTBP3 LTBP4 LTF LUM LY6D LY75 LY96 LYN LYNX1 LYPD3 LYPLA1 LYPLA2 LYZ MAMDC2 MAN1A1 MAN2A1 MAN2B1 MAN2B2 MAN2C1 MANBA MANF MANSC1 MAP4 MAPK1 MAT2A MAT2B MATN2 MATN3 MCAM MCTS1 MDGA2 MDH1 MDH2 MDK ME1 MEGF8 MESD MFAP4 MFGE8 MGAT1 MGP MIA3 MIF MMRN2 MOB1B MPI MPST MPZL1 MRC1 MROH1 MSN MSRA MTAP MTHFD1 MUC1 MUC15 MUC20 MUC4 MUC5B MUCL1 MVD MVK MVP MXRA5 MYDGF MYH9 MYL12B MYL6 MYO1C MYO1D MYO1E MYO6 MYOF MZB1 NAA25 NAAA NACA NAGK NAGLU NAMPT NANS NAP1L4 NAPA NAPG NAPRT NARS1 NAXE NCALD NCCRP1 NCKAP1 NCR3LG1 NCSTN NDRG1 NDRG2 NDRG3 NDST1 NECTIN2 NECTIN4 NENF NEO1 NEU1 NHERF1 NHERF2 NIBAN1 NIBAN2 NID1 NIF3L1 NIT2 NLRP4 NME2 NME3 NOLC1 NOMO1 NOMO2 NONO NOP58 NOTCH3 NPC2 NPDC1 NPEPPS NPM1 NPNT NQO2 NRAS NRCAM NRP1 NRXN3 NSDHL NSFL1C NT5DC1 NUCB1 NUCB2 NUCLEOLIN NUDC NUDCD2 NUDT2 NUDT5 OCLN OLAH OLFM3 OLFM4 OLFML2A OMA1 OPLAH ORAI1 ORM1 ORM2 OS9 OSBP OSMR OXCT1 P4HB PA2G4 PABPC1 PACSIN3 PADI2 PAFAH1B1 PAFAH1B2 PAICS PAIP1 PAM PARK7 PARP4 PBDC1 PCBP1 PCBP2 PCDHGC3 PCDHGC4 PCMT1 PCNA PCOLCE PCOLCE2 PCSK6 PCYT2 PDCD5 PDCD6 PDCD6IP PDGFA PDGFD PDGFRL PDIA3 PDIA4 PDIA6 PDXK PDZK1IP1 PEA15 PEBP1 PEBP4 PEF1 PEPD PEX11A PFKL PFN1 PGAM1 PGD PGK1 PGLS PGLYRP2 PGM1 PGM2 PGM3 PGP PGRMC1 PHB1 PHB2 PHGDH PHPT1 PI15 PI4KA PIGR PIK3IP1 PIN4 PIP PITPNA PITPNB PKM PKP1 PLA2G15 PLA2G3 PLAUR PLCB3 PLCG2 PLD5 PLEC PLG PLIN2 PLIN3 PLOD1 PLP2 PLPBP PLTP PLXNB2 PMM1 PNP PODXL PODXL2 POF1B PON1 POSTN PPA1 PPCS PPIA PPIB PPIC PPL PPME1 PPP1CB PPP1R7 PPP2R1A PPT1 PRADC1 PRDX1 PRDX2 PRDX3 PRDX4 PRDX5 PRDX6 PRKAR1A PRKAR2A PRKCSH PRKDC PRL PRMT8 PROC PROM1 PROM2 PRPS2 PRPSAP1 PRRC1 PRSS22 PRSS23 PRSS8 PSAP PSAT1 PSCA PSIP1 PSMA1 PSMA2 PSMA3 PSMA4 PSMA5 PSMA6 PSMA7 PSMB1 PSMB10 PSMB2 PSMB4 PSMB5 PSMB6 PSMB7 PSMB8 PSMB9 PSMC1 PSMC2 PSMC3 PSMC4 PSMC5 PSMC6 PSMD1 PSMD11 PSMD12 PSMD13 PSMD14 PSMD5 PSMD6 PSMD7 PSMD8 PSME1 PSME2 PSMF1 PTER PTGES3 PTGFRN PTGR1 PTHLH PTMA PTPA PTPRF PTPRJ PTPRK PTPRZ1 PTS PURA PURB PXDN PYCARD PYGB PYGL QDPR QPCT QPRT QSOX1 RAB11B RAB14 RAB1A RAB21 RAB29 RAB2A RAB31 RAB35 RAB3D RAB5B RAB5C RAB6A RAB8A RAB8B RAC1 RACK1 RAD23B RALB RAP1A RAP1B RARRES1 RARS1 RASSF4 RBBP7 RBM17 RBM20 RBMX RBP1 RBP4 RCN1 RDX REEP5 RHEB RHOA RHOB RHOC RHOG RIDA RNASE1 RNASE3 RNASE4 RNASE6 RNASET2 RNH1 RNPEP RP2 RPL10A RPL11 RPL12 RPL13 RPL13A RPL14 RPL15 RPL17 RPL18A RPL19 RPL21 RPL22 RPL23 RPL23A RPL24 RPL26 RPL27 RPL27A RPL28 RPL29 RPL3 RPL30 RPL31 RPL32 RPL34 RPL35 RPL35A RPL4 RPL6 RPL7 RPL7A RPL8 RPL9 RPLP1 RPLP2 RPS10 RPS11 RPS12 RPS13 RPS14 RPS15A RPS16 RPS18 RPS19 RPS20 RPS21 RPS23 RPS24 RPS25 RPS27 RPS27A RPS3 RPS3A RPS4X RPS5 RPS6 RPS7 RPS8 RPS9 RRAS RRAS2 RRBP1 RTRAF RUVBL1 S100A11 S100A14 S100A4 S100A6 S100A7 S100A8 S100A9 SAA4 SAG SBSN SCP2 SCPEP1 SDC2 SDC4 SDCBP SDF4 SDHA SEC13 SEC14L2 SEC24C SEC31A SELENBP1 SELENOP SEMA4B SEMG2 SERBP1 SERPINA1 SERPINA3 SERPINA4 SERPINA5 SERPINA6 SERPINA7 SERPINB1 SERPINB12 SERPINB3 SERPINB4 SERPINB6 SERPINC1 SERPIND1 SERPINE2 SERPINF1 SERPINF2 SERPING1 SERPINH1 SERPINI1 SETSIP SFN SFPQ SFRP1 SH3BGRL SH3BGRL3 SH3BP4 SHBG SHMT1 SHMT2 SHPK SIAE SIL1 SKIC3 SLC16A1 SLC1A5 SLC2A2 SLC34A2 SLC39A8 SLC3A2 SLC44A2 SLC5A1 SLC6A14 SLC7A5 SLIT1 SLPI SLX4 SMIM1 SMPDL3A SMPDL3B SMS SNAP23 SNAP47 SND1 SNRPD2 SNX12 SNX3 SNX6 SOD1 SOD2 SOD3 SORL1 SOSTDC1 SPARCL1 SPCS3 SPINT1 SPINT2 SPP1 SPP2 SPTBN1 SPTBN4 SRI SRM SRP14 SRP54 SSR3 SSR4 ST13 ST14 ST6GAL1 ST6GALNAC1 STARD10 STAT5A STC1 STEAP4 STIP1 STK10 STK24 STMN1 STOM STRAP STX3 STX7 STXBP1 STXBP2 SULF2 SUMF1 SUMF2 SUMO3 SYCP3 SYNJ2 SYTL1 TACSTD2 TAF15 TAGLN2 TALDO1 TAOK3 TARS1 TBC1D4 TBCA TC2N TCN1 TCP1 TEAD2 TF TFG TGFB2 TGFBR3 TGM1 TGM3 THBS1 THBS3 THBS4 TIAL1 TIE1 TIMP1 TIMP4 TKT TLN1 TLR2 TMBIM1 TMC5 TMED10 TMED4 TMEM109 TMEM132A TMEM201 TMOD3 TMSB10 TMT1A TNC TNFRSF11B TNFSF10 TNFSF12 TNPO1 TNXB TOLLIP TOM1L1 TOR1B TOR2A TP53I3 TPD52 TPD52L2 TPI1 TPM1 TPM3 TPM4 TPP1 TPP2 TPT1 TREH TSG101 TSKU TSPAN14 TSPAN6 TSPAN9 TSPYL2 TTLL2 TTR TUBA4A TUBB TUBB3 TUBB4B TUBB6 TWF1 TWF2 TXN TXNDC12 TXNDC16 TXNDC17 TXNDC5 TXNL1 TYMP UBA1 UBA5 UBA7 UBE2D2 UBE2D3 UBE2K UBE2L3 UBE2M UBE2N UBE2V1 UBE2V2 UBE2Z UBR4 UBXN1 UCHL3 UEVLD UGGT1 UGP2 UPF1 URB2 UROD USO1 USP15 USP24 USP5 USP9X UST UTP20 VARS1 VASN VAT1 VCAM1 VCL VCP VDAC1 VDAC2 VEGFA VEGFB VIM VLDLR VPREB1 VPS26A VPS4A VSIG10L VTCN1 VTN VWA1 WARS1 WBP2 WDR1 WFDC2 XDH XPO7 XRCC5 XRCC6 XYLT1 YES1 YKT6 YWHAB YWHAE YWHAG YWHAH YWHAQ YWHAZ ZDHHC20 ZG16B ZNF197 ZXDC

Column: ao5c03776_si_006.xlsx-Unique_in_Our_Study-Unique_in_Our_Study_115_proteins
Genes (107): ABCC3 ACTG2 ADRB1 AIFM1 AKAP8L ANKRD12 ANKRD45 APC2 ARMC9 ATOH1 ATOSA AVPR1B B4GALT5 C15orf40 C9orf153 CALM2 CASZ1 CD4 CDC25C CDK10 CELA3A CEP131 CEP170B CGB3 CNGB1 COL9A2 COPG2 DDX24 DPP4 DUSP1 EEF1A2 EIF5AL1 FAM13A FAR1 FASTKD2 FKTN FOLR2 GNL2 GOLGA6L2 GOLGA8B H2AC20 H2BC18 H2BC21 H3-3A HLA-DQA1 HSPA6 ITPKC JAG1 KIF20B KIR3DL2 L3MBTL1 L3MBTL2 LDHC LNX2 LOC102724197 LRRCC1 MARCHF5 MCOLN3 MRPS28 NIFK NIM1K NOL4L NPY2R NUMA1 NUP205 OAS3 OSBPL8 PDE8A PEG10 PHIP PHKB PHLDB1 PLCH1 PMPCB POLK PREX2 PRODH2 PTOV1 RAB11FIP4 RFX2 RHOXF2B RIF1 RNF150 ROBO1 RXFP1 SARM1 SEMA4G SFXN3 SH2D3C SIGLEC16 SLC9C1 SNAPC4 SNX29 SPG7 SPRR2D SS18L2 TANC2 TEKT4 TFDP3 THAP5 TMEM131 TRIP12 UBA52 ZNF408 ZNF423 ZNF891 ZRSR2
